Paper: PMC9094700
Gene lists read by software from the paper's tables and supplementary files (Rummagene). Names were converted to human gene symbols, whatever the organism studied; row order is not kept.

Column: Table_1.xls-immportlist-Gene
Caption: As a result, 261 highly related immune genes were screened (P < 0.05) ( **Supplementary Table 1**)  Click here for additional data file
Genes (253): ABCC4, ACKR1, ACTG1, ACVR1C, ACVR2B, ADIPOR1, ADRB2, AGER, AGRP, AHNAK, AKT1, ALB, AMHR2, ANGPT1, ANGPTL4, AP3B1, APOBEC3A, APOBEC3F, APOH, APOM, BCL10, BCL3, BIRC5, BLNK, BMP2, BMPR1B, BPHL, BPIFA1, BPIFC, BRAF, BRD8, C5, CASP3, CBLC, CD320, CDK4, CDNF, CER1, CGB7, CHP1, CLEC11A, CMTM1, CMTM3, CORT, CRABP2, CREB1, CRP, CSK, CTF1, CTSE, CXCL17, CXCR2, DAXX, DCK, DDX17, DEFB103A, DEFB103B, DEFB118, DEFB131B, DEFB4A, DEFB4B, DUOX1, DUOX2, EED, ELAVL1, ENDOU, EPGN, EPOR, EREG, ESR2, F2RL1, FABP12, FAM3D, FGF17, FGF21, FURIN, GDF11, GDF9, GFAP, GIP, GMFB, GNRH2, GNRHR, GRP, GUCA2A, HBEGF, HFE, HJV, HMGB1, HSP90AA1, IFNA8, IL11RA, IL17C, IL17D, IL18, IL19, IL1A, IL1B, IL1R2, IL1RN, IL20RB, IL23A, IL27RA, IL34, IL36A, IL36B, IL36G, IL36RN, IL4R, INHA, INHBC, INHBE, IRF9, ISG20, JAG2, KNG1, LANCL1, LAT, LBP, LCN12, LCN15, LCN2, LCN6, LCN8, LEAP2, LHB, LIMS1, LMBR1, LRSAM1, MAP2K1, MAP2K2, MAP3K14, MAPK3, MAPT, MASP2, MC1R, MC4R, MIA, MTNR1B, NFATC3, NFATC4, NFYB, NLRX1, NOD1, NOD2, NOX1, NOX4, NPPB, NR1H2, NR2C1, NR2C2, NR2E1, NR2F1, NR6A1, NUDT6, OAS1, OPRL1, PAK1, PDGFRL, PDK1, PGLYRP1, PGLYRP3, PGLYRP4, PI3, PIK3R1, PIK3R2, PLAUR, PLCG1, PLXNA3, PLXNC1, PPARD, PPP3R1, PPP3R2, PSMC1, PSMC2, PSMC6, PSMD10, PSMD11, PSMD3, PSMD5, PSMD8, PSME1, PSME2, PTAFR, PTH2, PTK2, PTPN11, PTPN6, QRFP, R3HDML, RABEP1, RAC1, RAC3, RAET1E, RAET1G, RAET1L, RARA, RASGRP1, RBP2, RFXAP, RHOA, RNASE3, RNASE7, ROBO3, RSAD2, RXRB, S100A10, S100A11, S100A12, S100A14, S100A16, S100A6, S100A7, S100A7A, S100A8, S100A9, S100G, S100P, SCT, SDC1, SEMA3D, SEMA4C, SEMA4F, SEMA6C, SH2D1B, SLC22A17, SLPI, SLURP1, SOD1, SOS1, SOS2, SPINK5, SPP1, TBK1, TFR2, TGFA, TGFB3, TGFBR1, TMSB10, TNFRSF18, TNFRSF25, TNFRSF9, TNFSF4, TRAF3, TRHR, TRIM27, UCN, UCN2, UMODL1, UTS2, VEGFB, VTN, ZC3HAV1L

Column: Table_2.xls-immportuniCox-id
Caption: (PSMC6, TBK1, AHNAK, PSMD10, AKT1 and CTF1) were finally obtained ( Figure 5B and **Supplementary Table 2**)  Click here for additional data file
Genes (6): AHNAK, AKT1, CTF1, PSMC6, PSMD10, TBK1
